Source: Rummagene, which extracts columns of genes from supplementary tables. Genes are given as human symbols even where the study used another organism, and not in the table's order.

Genes (9): CD14 CD19 CD4 CD69 CD8A KLRD1 LAMP1 NCAM1 TNFRSF9
Column: jciinsight-11-189909-s266.pdf-1-Marker

Genes (9): B3GAT1 CCR7 CD14 CD19 CD38 CD4 CD8A KLRD1 NCAM1
Column: jciinsight-11-189909-s266.pdf-2-Marker

Paper: PMC12893105
